Paper: PMC4590585
Source: Rummagene, which extracts columns of genes from supplementary tables. Genes are given as human symbols even where the study used another organism, and not in the table's order.

Column: kaup-11-07-1052928.nxml--Gene_name
Caption: basal conditions, SQSTM1 bound a number of known interactors, e.g., KEAP1, PRKCI, and Ub (**Table 1**)  The interactome of SQSTM1 in basal conditions and under proteasome stressSQSTM1KEAP1EPDR1/UCC1GBASINSRPRKCINSUN4GAS6TRIM21NDUFS2NDUFS3GFM2HADHBNDUFA5HADHACD48LDHARCN2UBC; UBB
Genes (17): NDUFA5, PRKCI, NSUN4, NDUFS2, GAS6, HADHA, NDUFS3, LDHA, RCN2, GFM2, CD48, NIPSNAP2, HADHB, SQSTM1, KEAP1, TRIM21, INSR
